Gene lists read by software from the paper's tables and supplementary files (Rummagene). Names were converted to human gene symbols, whatever the organism studied; row order is not kept.

Genes (1942): AACS, ABCA3, ABCB5, ABCB6, ABCC1, ABCC10, ABCC5, ABCC6, ABCC8, ABCC9, ABCG2, ABCG4, ABHD1, ABHD16A, ABHD18, ABHD2, ABHD3, ABI1, ABI2, ACAD10, ACAN, ACAP2, ACSL6, ACSM2B, ACSM5, ACTA2, ACTB, ACTC1, ACTL7B, ACVR2A, ADAD2, ADAM12, ADAM20, ADAM33, ADAMTS12, ADAMTS13, ADAMTS15, ADAMTS2, ADAMTS3, ADAMTS4, ADAMTS8, ADAMTSL1, ADAMTSL3, ADCY2, ADCY3, ADCY6, ADCY8, ADGRA1, ADGRB1, ADGRB3, ADGRE1, ADGRF1, ADGRG4, ADGRG6, ADGRV1, ADIPOR1, ADORA3, ADRA1A, ADRA2B, ADRA2C, AEBP1, AEBP2, AFAP1L2, AFF1, AGBL4, AGPAT1, AGXT, AICDA, AKIRIN2, ALDH1L2, ALDH3A1, ALG8, ALX4, AMBRA1, AMER2, AMER3, AMPH, ANAPC5, ANKAR, ANKRD12, ANKRD13B, ANKRD24, ANKRD31, ANKRD33, ANKRD34C, ANKRD65, ANKS1B, ANLN, ANO2, ANO7, AP3B2, APC2, APCDD1L, APLF, APOA4, APOOL, APPL2, AQP2, ARHGAP10, ARHGAP32, ARHGAP39, ARHGEF16, ARHGEF4, ARL10, ARL8B, ARMC8, ARMCX3, ARMCX4, ARMCX6, ARMH3, ARPP21, ARSI, ARSJ, ASAP1, ASAP3, ASB8, ASIC1, ASIC2, ASIC3, ASIC4, ASPH, ASPNAT, ASRGL1, ASS1, ASTN1, ASTN2, ASXL2, ASXL3, ATAD2B, ATCAY, ATF4, ATF6, ATF6B, ATF7IP2, ATG9A, ATOSA, ATP10A, ATP10B, ATP13A2, ATP13A4, ATP1A2, ATP5PF, ATP6V0A1, ATP6V0E1, ATP8A1, ATP9B, ATXN10, ATXN2, AURKA, AZGP1, B2M, B3GNT4, B4GALNT1, B4GALNT2, BAIAP2L2, BARD1, BAZ1A, BBLN, BCAN, BCAP31, BCAR3, BHLHE22, BLTP2, BMAL2, BMP2K, BMP3, BMPER, BMPR1B, BMPR2, BPTF, BRAF, BRAP, BRCA1, BRICD5, BRINP1, BRK1, BRME1, BRSK2, BSN, BTBD10, BTBD3, BTRC, C10orf71, C11orf87, C12orf75, C1QL3, C1S, C1orf50, C22orf15, C2CD3, C2CD4C, C2CD5, C2orf72, C3orf52, C4orf50, C4orf54, C6orf132, C8orf34, C8orf48, C9orf152, CA12, CA2, CA5A, CACHD1, CACNA1A, CACNA1B, CACNA1C, CACNA1E, CACNA1F, CACNA1G, CACNA1H, CACNA1I, CACNG2, CACNG4, CACNG8, CADM3, CADPS, CALD1, CALHM1, CALN1, CAMK2A, CAMK2B, CAMKV, CAMTA1, CANX, CAPN11, CAPN7, CARD14, CARMIL1, CASR, CATSPERG, CATSPERH, CBFA2T2, CCAR1, CCDC116, CCDC150, CCDC171, CCDC180, CCDC184, CCDC30, CCDC74A, CCDC74B, CCDC8, CCDC87, CCDC91, CCDC92, CCL5, CCN1, CCNB1, CCNYL1, CCSER1, CD109, CD164, CD207, CD209, CD248, CD300LG, CD99L2, CDC14A, CDC25A, CDC27, CDC42BPA, CDH10, CDH13, CDH22, CDH7, CDH8, CDHR3, CDHR5, CDIP1, CDK14, CDK17, CDK5RAP2, CDK8, CDKAL1, CDRT4, CDYL, CEACAM19, CECR2, CELF2, CELF4, CELSR2, CELSR3, CENPI, CEP128, CEP170B, CEP350, CEP41, CEP57L1, CEP70, CEP85, CERCAM, CERS2, CERS6, CETP, CFAP157, CFAP20DC, CFAP300, CFAP46, CFAP54, CFAP57, CFAP65, CFAP97D1, CGREF1, CHAC1, CHADL, CHD1L, CHD5, CHD6, CHDH, CHKA, CHP2, CHRD, CHRM1, CHRM2, CHRM3, CHRM4, CHRNA4, CHRNB2, CHST6, CHSY3, CILP, CILP2, CIZ1, CLBA1, CLDN16, CLDN18, CLDN19, CLDN2, CLDN23, CLDN4, CLDN9, CLEC16A, CLEC4F, CLIP1, CLN6, CLNS1A, CMYA5, CNBD2, CNGA3, CNNM1, CNOT11, CNOT6L, CNR1, CNTD1, CNTN2, COBL, COL1A2, COL20A1, COL27A1, COL28A1, COL4A4, COL5A1, COL6A1, COL6A6, COL7A1, COLGALT2, COLQ, COMMD7, COP1, COQ2, CORO1C, CORO6, COX6B1, COXFA4L2, CPED1, CPLANE1, CPLX2, CPNE6, CPT1A, CPT1C, CRACD, CRAT, CRB1, CRB2, CREM, CROCC2, CRP, CRX, CRYL1, CSF3, CSMD1, CSMD2, CSNK1G1, CSPG4, CSPG5, CSRNP3, CST3, CSTF3, CTCFL, CTDNEP1, CUZD1, CXCR6, CYB5D2, CYP11A1, CYP19A1, CYP1A2, CYP21A2, CYP2B6, CYP3A5, CYP4F8, CYP8B1, DAAM1, DAAM2, DACT2, DACT3, DAD1, DAO, DAP, DAP3, DBH, DCAF12L1, DCAF4L1, DCBLD1, DCC, DCLK1, DCLK2, DCLK3, DCT, DCTN2, DCUN1D2, DDN, DENND1B, DENND2B, DEPDC5, DERL1, DESI1, DGKD, DGKG, DGKI, DHH, DHX33, DIO3, DIRAS2, DISP2, DISP3, DKK1, DKK2, DLEC1, DLG1, DLGAP1, DLGAP3, DLST, DLX1, DMKN, DMP1, DMRT1, DMTN, DNA2, DNAAF1, DNAAF11, DNAAF9, DNAH11, DNAH17, DNAH2, DNAH3, DNAH5, DNAH9, DNAI1, DNAI4, DNAJB6, DNAJB8, DNAJC16, DNAJC3, DNAJC6, DNHD1, DNM1L, DNM3, DNMT1, DONSON, DPP6, DPY19L1, DPYSL5, DRC10, DRC5, DRC8, DRD1, DROSHA, DRP2, DSCAM, DSCAML1, DTNB, DUOX2, DUSP26, DUSP4, DYM, DYNC2I1, DYNLL1, DYNLRB1, DYRK1A, DZIP1, ECPAS, EDA, EDN3, EEF2K, EFCAB11, EFCAB12, EFEMP2, EFNB3, EFS, EGLN3, EIF1, EIF3J, EIF4E, EIF4G3, ELAVL3, ELF2, ELFN1, ELFN2, ELMOD3, ELN, EMC3, EMILIN1, EMP3, EMSY, ENAM, ENOSF1, ENPEP, ENTPD5, EPCIP, EPHA10, EPHA7, EPPK1, EPS15, EPS15L1, EPS8L1, ERBB4, ERBIN, ERI3, ERICH3, ERLN, ERMARD, ERO1B, ERVW-1, ESPNL, ESR1, ESRP2, ESYT2, ETFA, EXD3, EXOC6B, EXOSC1, EXT2, EXTL1, EYA3, EYA4, F11R, F7, FA2H, FABP5, FADS2, FAIM2, FAM120A, FAM135B, FAM13B, FAM163A, FAM171A2, FAM180B, FAM185A, FAM186A, FAM186B, FAM193B, FAM194C, FAM20B, FAM216A, FAM234B, FAM47C, FAM78B, FANCL, FAT1, FAT2, FAT3, FAXDC2, FBXL17, FBXL20, FBXL4, FBXO40, FBXW10B, FCHO2, FCHSD2, FCRL4, FEM1A, FERMT1, FGD4, FHIP2A, FHL1, FIBCD1, FIP1L1, FLACC1, FLI1, FLRT1, FLRT2, FLRT3, FMN2, FNBP4, FNDC1, FNIP1, FOCAD, FOXA1, FOXD2, FOXD3, FOXI2, FOXJ1, FOXO6, FRAS1, FREM1, FREM2, FREM3, FRK, FRMD4B, FRMPD1, FRZB, FSCN2, FSIP2, FTH1, FTL, FUNDC1, FUT6, FUT8, FXYD1, FXYD5, FYB1, FZD10, FZD2, FZD9, GABBR1, GABPB1, GABRA2, GABRA4, GABRB2, GABRB3, GABRG3, GABRP, GAL3ST1, GALK2, GALNT16, GALNT17, GALNT8, GALNT9, GALNTL6, GALR2, GAPDH, GAS2L2, GASK1A, GATA1, GCK, GCLM, GFAP, GFPT1, GGN, GJA3, GJB4, GJC2, GLA, GLCCI1, GLE1, GLG1, GLI2, GLIS3, GLYATL2, GNAQ, GNAS, GNB4, GOLGA1, GOLGA4, GOLGA6L22, GOLM2, GON4L, GOSR1, GP5, GPATCH2L, GPATCH8, GPBP1, GPC1, GPC6, GPCPD1, GPD1, GPD2, GPR12, GPR135, GPR150, GPR158, GPR17, GPR176, GPR179, GPR26, GPR39, GPR61, GPRC5C, GPRIN2, GPX1, GRB10, GREB1, GREB1L, GREM2, GRHL2, GRID1, GRIK3, GRIN1, GRIN2A, GRIN2B, GRIN2C, GRIN2D, GRIN3A, GRM1, GRM2, GRM3, GRM4, GRM5, GRM6, GRM8, GSE1, GSG1L, GSK3B, GSR, GTF2A1L, GTF3C6, GVQW3, H2BC21, H3C10, HABP2, HADHB, HAND2, HAP1, HAUS1, HCN3, HCN4, HDAC9, HEATR4, HECTD4, HECW1, HERC1, HERPUD2, HES2, HEYL, HHIP, HHIPL1, HINFP, HIPK3, HIPK4, HMGA2, HNRNPCL2, HNRNPLL, HOOK3, HOXA2, HOXB3, HOXB8, HOXB9, HOXC12, HOXC13, HOXD10, HPDL, HPN, HPS4, HRC, HRNR, HS3ST2, HSPE1-MOB4, HSPG2, HTATIP2, HTR1A, HTR1D, HTR6, HUNK, HYDIN, ICA1, ICAM2, ICAM5, IFNA6, IFT140, IGDCC4, IGF2BP1, IGFN1, IGSF10, IGSF3, IGSF9, IHO1, IKBKB, IL10, IL31RA, ILK, INAVA, INHBB, INPP5A, INPP5B, INPP5J, INSIG1, INSM1, INSRR, INSYN1, INSYN2B, IPCEF1, IPO11, IQCN, IRAG2, ISLR2, ISM2, ITGA10, ITGA11, ITGA7, ITGB3BP, ITIH1, ITIH3, ITPKC, ITPRID1, IYD, JAKMIP3, JPH1, JPH2, JPH3, KANSL3, KAZALD1, KCNA1, KCNA10, KCNA4, KCNA6, KCNA7, KCNB1, KCNB2, KCNC1, KCNF1, KCNG4, KCNH4, KCNJ12, KCNJ14, KCNJ16, KCNJ6, KCNJ8, KCNJ9, KCNK10, KCNK13, KCNK2, KCNK3, KCNN2, KCNQ2, KCNQ3, KCNS1, KCNS2, KDF1, KDM1A, KDM4B, KDM4C, KDM4D, KHDC4, KIAA0319L, KIAA1191, KIAA1755, KIF19, KIF1A, KIF6, KIF7, KIFC2, KIRREL3, KLHDC10, KLHDC7A, KLHL29, KLHL30, KLHL34, KLHL38, KLK2, KMT2C, KPRP, KRABD3, KREMEN2, KRT15, KRT18, KRT6A, KRT8, KRTAP5-4, L1CAM, LAMC2, LAMTOR1, LARP1B, LARP4, LAT, LCA5, LCN2, LCORL, LCT, LDB3, LEFTY2, LEMD2, LGI3, LGI4, LGMN, LHX9, LILRB5, LIN52, LINGO1, LINGO4, LIPG, LMBR1, LMNA, LONRF2, LOXHD1, LPAR1, LPAR5, LPIN3, LPP, LRAT, LRBA, LRCH3, LRFN2, LRIT1, LRP11, LRP1B, LRRC15, LRRC28, LRRC3, LRRC4B, LRRC4C, LRRC55, LRRC63, LRRC7, LRRC75B, LRRC8D, LRRC8E, LRRFIP1, LRRFIP2, LRRN1, LRRN2, LRRTM4, LRTM2, LRTM3, LTBP1, LY6G5C, LZIC, LZTS1, MAB21L1, MAB21L2, MAGEL2, MAGI1, MAGI2, MAGIX, MALL, MALRD1, MAMDC4, MAN1A2, MAN2A1, MAP1LC3A, MAP2K4, MAP3K5, MAP4K3, MAPK12, MAPK15, MAPK4, MAPK8IP2, MAPT, MASP1, MAST1, MAST4, MATR3, MAX, MBOAT2, MC1R, MCF2L2, MCHR1, MCTP1, MCU, ME3, MED12L, MED17, MEGF10, MEIS1, MEIS3, MELTF, MEMO1, MERTK, MEST, METTL15, MEX3B, MFF, MFN1, MFSD11, MFSD2A, MGAT5B, MGST2, MICALL2, MIER1, MIGA1, MIGA2, MINAR1, MISP, MITD1, MKRN3, MLC1, MLIP, MLLT10, MLXIPL, MMP11, MMP19, MOB1B, MOBP, MOCOS, MOGAT2, MORC3, MOV10L1, MPP7, MPPED1, MROH7, MRPS35, MRS2, MST1, MST1R, MT3, MTCL1, MTDH, MTFR1L, MTMR12, MTMR2, MTUS2, MUC12, MUC13, MUC16, MUC17, MUC19, MUC2, MUC21, MUC22, MUC3A, MUC4, MUC5AC, MUC6, MUCL3, MXRA5, MYH14, MYH3, MYH7B, MYL4, MYLK2, MYO15A, MYO16, MYO18B, MYO1D, MYO9A, MYOC, MYOCD, MYOM1, MYRF, MYT1, MYT1L, N4BP2L2, NAALADL2, NAB1, NACAD, NALF1, NALF2, NAP1L4, NAT14, NAT16, NBAS, NCCRP1, NCK2, NCKAP5, NCOR1, NDNF, NDST3, NDUFA6, NDUFAF3, NDUFAF6, NEDD4L, NEFM, NENF, NEU4, NEURL3, NF1, NFASC, NFATC4, NFE2, NFIB, NFX1, NGFR, NHERF4, NHLH2, NKX2-4, NLGN2, NLK, NLRC5, NLRP4, NLRP5, NLRP7, NNMT, NOL10, NOVA1, NPAP1, NPAS4, NPBWR1, NPC1, NPHS1, NPIPA9, NPRL3, NPTXR, NR1I3, NR2F6, NRDC, NRF1, NRIP1, NRXN1, NRXN3, NT5DC4, NTN1, NTN5, NTNG1, NTRK3, NTSR1, NUCB1, NUDT21, NUP35, NUP54, NUTF2, NWD1, NWD2, NXPH3, NYAP1, NYNRIN, ODAD1, OLFM1, OLFML3, OLIG2, ONECUT1, ONECUT2, ONECUT3, OR11A1, OR1D2, OR4K13, OR51E1, OR5M1, ORC4, OSCP1, OSR1, OST4, OTOG, OTOP1, OTUB2, OTX2, OXR1, OXTR, P2RX6, P3H2, P3H3, P4HA2, PABPC3, PAFAH1B1, PAIP1, PALM2AKAP2, PALM3, PAN3, PAPPA2, PAPSS1, PARL, PARP6, PARVB, PASK, PATE1, PAX2, PAX6, PAX7, PAX9, PBLD, PBX4, PCARE, PCBP2, PCCA, PCDH1, PCDH10, PCDH11X, PCDH11Y, PCDH15, PCDHA1, PCDHA10, PCDHA4, PCDHAC1, PCDHB1, PCDHB12, PCDHB13, PCDHB15, PCDHB3, PCDHB4, PCDHB6, PCDHB7, PCDHGA1, PCDHGA10, PCDHGA11, PCDHGA12, PCDHGA2, PCDHGA4, PCDHGA5, PCDHGA6, PCDHGA7, PCDHGA8, PCDHGA9, PCDHGB2, PCDHGB3, PCDHGB4, PCDHGB5, PCDHGB6, PCDHGC4, PCDHGC5, PCGF6, PCK1, PCLO, PCMTD1, PCNT, PCOLCE, PCSK4, PDE11A, PDE1C, PDE2A, PDE3A, PDE4C, PDE4DIP, PDE6A, PDIA3, PDK1, PDLIM1, PDLIM5, PDSS1, PDXDC1, PDZD2, PDZD7, PDZK1IP1, PDZRN4, PEF1, PEG3, PERM1, PEX5L, PF4, PGAP4, PGLYRP2, PGR, PHACTR3, PHC3, PHF21A, PHF7, PHKA1, PHKB, PHYHIP, PI16, PIANP, PIAS2, PIERCE1, PIGF, PIGL, PIK3C3, PIP4K2A, PITX1, PKD1, PKD1L2, PKDCC, PKDREJ, PKHD1, PKNOX2, PLA2G2D, PLCE1, PLEKHD1, PLEKHG4B, PLEKHH1, PLEKHN1, PLG, PLIN4, PLOD3, PLPBP, PLPPR3, PLPPR4, PLSCR4, PLTP, PLXDC2, PLXNA1, PLXNA2, PLXNA4, PLXNB1, PMS1, PNMA8A, PNMA8B, PNN, PNPLA5, POC1B, POLE2, POLN, POLQ, POLR3G, POM121L2, POMT2, PON2, POPDC1, POU5F1, POU5F1B, POU6F2, PPA2, PPARGC1A, PPDPF, PPFIA3, PPHLN1, PPIF, PPM1H, PPP2R2C, PPP6C, PPP6R3, PRDM5, PRDM7, PRELID2, PRG4, PRIM1, PRIM2, PRKAR1B, PRKCB, PRKD1, PRLR, PRODH2, PROM1, PROM2, PROSER2, PROX2, PRR11, PRR16, PRR19, PRR22, PRR36, PRR7, PRRG1, PRRT3, PRRT4, PRSS16, PRSS53, PSD2, PSEN1, PSG4, PSG6, PSG7, PSG8, PSME3IP1, PSPN, PSTPIP2, PTCH2, PTCHD1, PTCHD3, PTCHD4, PTGIR, PTK2, PTP4A2, PTPN5, PTPRA, PTPRT, PTPRU, PTTG1IP, PXDNL, PYCR2, PYGM, QKI, QTMAN, R3HDM1, RAB15, RAB17, RAB26, RAB32, RAB3B, RAB3C, RAB6A, RABGAP1, RABGEF1, RABIF, RAC1, RAD23B, RANBP17, RANBP9, RAP1GDS1, RAPGEF2, RASA1, RASD2, RASL10B, RAX, RBFOX3, RBM23, RBM33, RBM39, RBM5, RBM6, RBP3, RBX1, RCL1, RCOR2, RCVRN, RDH11, RDH16, REC8, RELCH, REPS1, REPS2, RERE, RFX3, RGCC, RGMA, RGS10, RGS11, RGS5, RHBDD1, RHBDD3, RHBDF1, RHBDF2, RHBDL3, RHEB, RHOBTB3, RHPN2, RIC3, RIC8B, RICTOR, RILP, RILPL1, RIMBP2, RIMS4, RIPK4, RNASEK, RNF112, RNF13, RNF170, RNF215, RNF216, RNF222, RNF24, RNF38, RNFT1, RNFT2, ROR2, RP1, RPA1, RPN2, RPRD1B, RPTN, RSBN1L, RSF1, RSPH6A, RSPO3, RSRC1, RSU1, RTL1, RTN4, RTN4RL1, RTN4RL2, RTP5, RUBCN, RUFY4, RUNX1, RYK, RYR1, SACK1A, SACK1C, SACK1F, SALL1, SALL3, SALL4, SAMD14, SAMD5, SANBR, SARS2, SAXO6, SBK3, SCAF8, SCARF1, SCARF2, SCART1, SCFD1, SCLT1, SCN10A, SCN11A, SCN1A, SCN2B, SCN3B, SCN4B, SCN8A, SCNN1A, SCUBE3, SDHAF2, SEC14L3, SEC22A, SEC61A1, SELENOT, SEMA3E, SEMA4B, SEMA4D, SEMA4G, SEMA5B, SEMA6B, SEMA6D, SENP6, SERF2, SERINC3, SERPINA10, SETMAR, SEZ6, SFI1, SFRP4, SFTPB, SFXN3, SGCD, SGMS1, SH2D4B, SH3BGRL3, SH3PXD2B, SHANK2, SHH, SHISA6, SHISA7, SHISA9, SHISAL1, SHROOM1, SHROOM3, SIM2, SIX1, SIX4, SKA3, SKOR1, SLAIN2, SLC10A4, SLC11A2, SLC13A5, SLC15A4, SLC16A1, SLC17A4, SLC17A5, SLC17A7, SLC17A9, SLC18A3, SLC1A2, SLC20A2, SLC22A11, SLC22A12, SLC22A23, SLC22A7, SLC22A8, SLC23A1, SLC25A18, SLC25A43, SLC25A47, SLC26A1, SLC2A10, SLC2A12, SLC2A13, SLC2A3, SLC30A3, SLC33A1, SLC34A1, SLC34A2, SLC35D2, SLC35G2, SLC37A2, SLC38A5, SLC38A9, SLC3A1, SLC45A4, SLC46A1, SLC52A1, SLC52A3, SLC5A2, SLC5A7, SLC5A9, SLC60A2, SLC6A1, SLC6A11, SLC6A12, SLC6A17, SLC6A19, SLC6A5, SLC7A14, SLC8A2, SLC9A9, SLCO2A1, SLCO5A1, SLFNL1, SLIT1, SLIT2, SLITRK2, SLITRK3, SLITRK5, SLK, SLMAP, SLTM, SMAD5, SMARCA5, SMARCAL1, SMG1, SMIM5, SMIM7, SMNDC1, SMO, SMOC1, SMYD3, SNED1, SNX22, SNX24, SNX32, SNX5, SORCS1, SORCS2, SOS1, SOWAHB, SOX11, SOX8, SOX9, SP7, SPAST, SPATA31C1, SPATA31C2, SPATA31E1, SPATA31F1, SPATA31H1, SPATA33, SPDEF, SPEG, SPHKAP, SPIDR, SPIRE1, SPIRE2, SPMIP4, SPNS1, SPPL3, SPSB4, SPTBN4, SQLE, SRBD1, SRC, SRCIN1, SRRM3, SRRM4, SRRM5, SRSF12, SSBP2, SSC5D, ST3GAL3, ST6GAL1, ST6GAL2, ST8SIA2, ST8SIA3, STAB2, STAU2, STC2, STK24, STK3, STK31, STK39, STMN2, STOML1, STPG2, STRA6, STRAP, STRN4, STT3A, STT3B, STUM, STX7, STXBP5, STXBP5L, SUPT20HL2, SUPT4H1, SUSD1, SUSD2, SUSD3, SUSD5, SUZ12, SV2A, SV2B, SVEP1, SYCE1, SYNDIG1, SYNE4, SYNGR3, SYNPO2L, SYT12, SYT2, SYT6, SYT8, SYT9, TACR1, TADA2A, TAF10, TAF1L, TAGLN2, TAL1, TAOK1, TAPT1, TARS3, TASP1, TBC1D14, TBC1D31, TBC1D9B, TBCK, TBX15, TBX5, TBXAS1, TBXT, TCHH, TCHHL1, TDRD6, TEAD3, TECTA, TEF, TENM3, TENT2, TEX14, TEX2, THADA, THRB, THSD4, THSD7A, TIAM2, TICRR, TIMMDC1, TLCD2, TLCD3A, TLK2, TLL2, TLX1, TM2D1, TM6SF1, TM7SF3, TMBIM1, TMED3, TMEFF2, TMEM106C, TMEM108, TMEM120B, TMEM132A, TMEM132B, TMEM132C, TMEM132D, TMEM132E, TMEM138, TMEM151B, TMEM161A, TMEM165, TMEM169, TMEM181, TMEM184A, TMEM200A, TMEM236, TMEM25, TMEM258, TMEM45A, TMEM62, TMEM63A, TMEM74, TMEM87A, TMEM9, TMEM92, TMPRSS13, TMPRSS4, TMPRSS6, TMT1B, TNC, TNFRSF11A, TNR, TNS4, TOM1L1, TP73, TPH1, TPH2, TPM2, TPM3, TPM4, TPP2, TPST1, TRAPPC1, TRARG1, TREM2, TRIL, TRIM15, TRIM17, TRIM24, TRIM29, TRIM37, TRIM45, TRIM46, TRIM67, TRIM71, TRIM9, TRNT1, TRO, TRPC4, TRPC5, TRPM1, TRPM3, TRPM7, TSHR, TSLIG1, TSLP, TSPAN10, TSPAN11, TSPAN15, TSPYL6, TTBK1, TTC22, TTLL5, TUBA1B, TUBA1C, TUBA4B, TUBAL3, TUBGCP4, TVP23A, TVP23B, TXNDC2, TYRO3, TYW1, TZMP1, U2AF1L4, UBAC2, UBAP1L, UBAP2, UBASH3B, UBE2C, UBE2F, UBE2Q2, UBE2QL1, UBE3A, UBN2, UBQLN1, UBR1, UBR5, UBXN4, UBXN7, UGGT1, UGT3A1, UHRF2, UIMC1, UMODL1, UNC5A, UNC5C, UNC5D, UNC79, UNC80, USH1G, USH2A, USP33, USP40, USP43, USP48, VAMP3, VAX1, VDAC2, VDAC3, VEGFC, VEZT, VGLL4, VIPR2, VIRMA, VPS37A, VPS50, VPS54, VRTN, VSIG10L, VSTM4, VSX2, VTI1B, VWA1, VWA3A, VWA5B2, WASHC3, WDPCP, WDR37, WDR7, WDR86, WDR87, WDR97, WFIKKN1, WFIKKN2, WIPF1, WIPI1, WNK4, WNT10B, WNT2B, WNT3A, WNT4, WNT5A, WNT5B, WNT7B, WNT9A, WNT9B, WSCD2, WWOX, WWP1, XCR1, XIRP1, XKR4, XKR6, XKR7, XPNPEP1, XPO1, XPO7, YEATS2, YES1, YIF1B, YIPF2, YPEL2, YWHAZ, ZAN, ZC2HC1C, ZC3H11D, ZC3H12C, ZCCHC17, ZCCHC2, ZCWPW2, ZDHHC11, ZDHHC11B, ZDHHC15, ZDHHC23, ZFAND2A, ZFAND6, ZFHX2, ZFHX4, ZFPM2, ZFR2, ZIC1, ZIC2, ZIC4, ZMAT4, ZMYND11, ZMYND12, ZMYND8, ZNF10, ZNF236, ZNF280D, ZNF292, ZNF334, ZNF346, ZNF385C, ZNF445, ZNF462, ZNF469, ZNF473, ZNF488, ZNF497, ZNF536, ZNF556, ZNF625, ZNF66, ZNF664, ZNF665, ZNF740, ZNF75A, ZNF843, ZNF90, ZSCAN22, ZSCAN23, ZZEF1
Column: abb1654_Data_file_S1.xlsx-Downregulated_genes-Unnamed_1
Caption: Data file S1

Paper: PMC7821903 (part 4 of 4)
